Paper: PMC12258296
Gene lists read by software from the paper's tables and supplementary files (Rummagene). Names were converted to human gene symbols, whatever the organism studied; row order is not kept.

Column: Table_3.xlsx-Design_Data-Gene
Genes (30): ANGPT1 ANGPT2 ANPEP CMTM4 CMTM6 DUSP5 ETV1 FGFR2 FGFR4 FLT1 FLT4 GNLY HMGB2 KRT19 MAT2A MICAL2 MLLT6 NDRG2 PDGFA PDGFB PGF PHLDB2 TFAP2B TNFAIP8 TNFRSF19 TNFRSF21 TNFRSF25 TNFRSF6B XBP1 ZFHX3

Column: Table_4.xlsx-HGA_versus_AGASAC-Gene
Genes (573): ABCB1 ABL1 ACVR1 ADA ADAMTS2 ADGRE5 ADORA2A ADORA3 AKT1 AKT3 ALCAM ANGPT1 ANGPT2 ANKRD22 ANPEP ANXA1 APC APOE APP AR ARG1 ARG2 ATF1 ATF2 ATG10 ATG12 ATG16L1 ATG5 ATG7 ATM ATRX AXL B2M BAX BCL10 BCL2 BCL2L1 BCL6 BCR BHLHE40 BID BIRC5 BLNK BMI1 BRAF BRCA1 BRCA2 BST1 BST2 BTK C1QA C1QB C1QBP C1R C1S C2 C3 C3AR1 C4BPA C6 C7 CALHM6 CARD9 CASP10 CASP3 CASP8 CCL13 CCL19 CCL2 CCL21 CCL23 CCL24 CCL25 CCL3 CCL4 CCL5 CCL8 CCND1 CCND2 CCND3 CCR1 CCR5 CCRL2 CD14 CD163 CD164 CD180 CD2 CD200 CD209 CD22 CD274 CD276 CD34 CD36 CD37 CD38 CD3D CD3E CD3G CD4 CD40 CD44 CD47 CD48 CD5 CD53 CD55 CD58 CD59 CD63 CD68 CD74 CD79A CD80 CD81 CD83 CD84 CD86 CD8A CD8B CD9 CD99 CDH1 CDH5 CDK1 CDK4 CDKN1A CDKN2A CDKN2B CDKN2C CEACAM1 CEBPA CEBPB CFB CFD CFI CFP CH25H CHEK2 CHUK CIITA CISH CLDN1 CLEC4A CLEC7A CLU CMA1 CMKLR1 CMTM4 CMTM6 CNP COL1A1 COL3A1 COLEC12 CPA3 CR2 CREB1 CREB5 CREBBP CSF1 CSF1R CSF2RB CTLA4 CTSG CTSH CTSS CTSW CX3CL1 CX3CR1 CXCL10 CXCL12 CXCL14 CXCL16 CXCL8 CXCR2 CXCR4 CXCR5 CXCR6 CYBB CYFIP2 CYLD DDR1 DDX5 DNMT3A DOCK2 DOK1 DOK2 DUSP1 DUSP5 DUSP6 EGFR EGR1 ENTPD1 EOMES EP300 EPCAM EPHA5 EPSTI1 ERBB2 ERBB3 ESR1 ETS1 ETV1 F13A1 FADD FAS FASLG FAT1 FBXW11 FCER1G FCER2 FCGR1A FGFR1 FGFR2 FGFR3 FGFR4 FLT1 FLT3 FLT3LG FLT4 FN1 FOS FYN GATA3 GPI GSK3A GSK3B GZMK HBEGF HCK HIF1A HLA-DRB1 HMGB1 HMGB2 HMGCR HRAS HSD11B1 ICAM1 ICAM2 ICAM4 ICOS ICOSLG IDH1 IDH2 IDO1 IDO2 IFI35 IFIH1 IFIT2 IFNAR1 IFNAR2 IFNGR1 IGF1R IGF2R IKBKB IKBKE IKBKG IL10 IL10RA IL11RA IL13RA1 IL13RA2 IL15 IL15RA IL16 IL17A IL17B IL17RA IL17RB IL18 IL18R1 IL1A IL1R1 IL1R2 IL1RAP IL1RN IL21R IL2RA IL2RB IL2RG IL33R IL34 IL4R IL6 IL6R IL6ST IL7 IL7R ILF3 INPPL1 IRAK1 IRAK2 IRAK4 IRF1 IRF2 IRF3 IRF5 IRF8 ISG15 ISG20 ITGA1 ITGA2 ITGA4 ITGA5 ITGA6 ITGAE ITGAL ITGAV ITGAX ITGB1 ITGB2 ITGB3 ITK JAK1 JAK2 JAK3 JAM3 JAML KDM5C KDR KIT KLRG1 KLRK1 KMT2A KMT2D KRT14 KRT18 KRT19 KRT7 KRT8 LAG3 LAIR1 LAMP1 LAMP2 LAP3 LCK LCN2 LCP1 LFNG LGALS1 LGALS3 LIF LRP1 LTBR LTF LY86 LY9 LY96 LYN MAF MAP2K1 MAP2K2 MAP2K4 MAP3K1 MAP3K5 MAP3K7 MAP4K2 MAPK1 MAPK14 MAPK3 MAPK8 MAPKAPK2 MASP1 MAT2A MAVS MCAM MDM4 MEF2C MERTK MET MGMT MICAL2 MKI67 MLLT6 MME MMP9 MRC1 MS4A2 MSR1 MST1R MTOR MX1 MYC MYD88 NCF4 NDRG1 NDRG2 NF1 NFATC1 NFATC2 NFATC3 NFATC4 NFKB1 NFKB2 NFKBIA NINJ2 NLRC5 NLRP3 NOD1 NOS2 NOTCH1 NPNT NR1H3 NRAS NRP1 NT5E NUP62 OAS2 OAS3 PALB2 PARP1 PCNA PDCD1LG2 PDGFA PDGFB PDGFC PDGFRA PDGFRB PDPN PECAM1 PGF PGR PHLDB2 PIK3C2B PIK3C2G PIK3CA PIK3CD PIK3CG PIK3R1 PIN1 PIP PLAU PLAUR PLCG1 PNMA1 POLR1G POU2F2 PPARG PRDM1 PRKCD PRKCE PSMB10 PSMB8 PSMB9 PTEN PTGER4 PTGS2 PTHLH PTK2 PTPRC PVR PYCARD RAD51 RAF1 RB1 REL RELA RELB RIGI RIPK2 RORA RORC RPS6 RUNX1 S100A10 S100A12 S100A4 S100A8 S100A9 SDC4 SELE SELL SELPLG SERPING1 SETD2 SHMT2 SIGIRR SIGLEC1 SLAMF6 SLAMF7 SLC11A1 SLC16A1 SMAD2 SMAD3 SMARCA4 SOCS1 SPP1 SPRY2 SRC ST6GAL1 STAT1 STAT2 STAT3 STAT4 STAT5A STAT6 STK11 SYK TANK TAP1 TAPBP TBK1 TCF7 TERT TFAP2B TFE3 TFEB TGFB1 TGFB2 THBD THBS1 THY1 TICAM1 TICAM2 TIRAP TLR1 TLR10 TLR2 TLR3 TLR4 TLR6 TLR7 TLR8 TNFAIP3 TNFAIP8 TNFRSF11A TNFRSF11B TNFRSF12A TNFRSF13C TNFRSF14 TNFRSF17 TNFRSF18 TNFRSF19 TNFRSF1A TNFRSF1B TNFRSF21 TNFRSF25 TNFRSF6B TNFSF10 TNFSF11 TNFSF12 TNFSF13 TNFSF13B TNFSF15 TNFSF18 TNKS TNKS2 TOLLIP TOX TP53 TP63 TRAF1 TRAF2 TRAF3 TRAF6 TREM1 TRIB1 TSC2 TUBB3 TXNIP TYK2 TYMS TYROBP VCAM1 VEGFA VEGFC VIM VSIR XBP1 XCR1 ZEB1 ZFHX3

Column: Table_4.xlsx-CCH_early_versus_late-Gene
Genes (619): ABCB1 ABL1 ACOD1 ACVR1 ADA ADAMTS2 ADGRE5 ADORA2A ADORA3 AICDA AKT1 AKT3 ALCAM ANKRD22 ANXA1 APC APOE APP ARG2 ATF1 ATF2 ATG10 ATG12 ATG16L1 ATG5 ATG7 ATM ATRX AXL B2M BAX BCL10 BCL2 BCL2L1 BCL6 BCR BHLHE40 BID BIRC5 BLK BLNK BMI1 BRAF BRCA1 BRCA2 BST1 BST2 BTK BTLA C1QA C1QB C1QBP C1R C1S C2 C3 C3AR1 C4BPA C6 C7 CALHM6 CAMP CARD11 CARD9 CASP10 CASP3 CASP8 CCL13 CCL17 CCL19 CCL2 CCL20 CCL21 CCL23 CCL3 CCL4 CCL5 CCL7 CCL8 CCND1 CCND2 CCND3 CCR1 CCR4 CCR5 CCR6 CCR7 CCRL2 CD14 CD160 CD163 CD164 CD180 CD1D CD2 CD200 CD209 CD22 CD244 CD247 CD27 CD274 CD276 CD28 CD34 CD36 CD37 CD38 CD3D CD3E CD3G CD4 CD40 CD40LG CD44 CD47 CD48 CD5 CD53 CD55 CD58 CD59 CD6 CD63 CD68 CD7 CD70 CD74 CD79A CD79B CD80 CD81 CD83 CD84 CD86 CD8A CD8B CD9 CD96 CD99 CDH1 CDH5 CDK1 CDK4 CDKN1A CDKN2A CDKN2B CDKN2C CEACAM1 CEBPA CEBPB CFB CFD CFI CFP CH25H CHEK2 CHUK CIITA CISH CLDN1 CLEC4A CLEC7A CLU CMA1 CMKLR1 CNP COL1A1 COL3A1 COLEC12 CPA3 CR1L CR2 CREB1 CREB5 CREBBP CSF1 CSF1R CSF2RB CSF3 CSF3R CTLA4 CTSG CTSH CTSS CTSW CX3CL1 CX3CR1 CXCL10 CXCL11 CXCL12 CXCL13 CXCL14 CXCL16 CXCL8 CXCR1 CXCR2 CXCR3 CXCR4 CXCR5 CXCR6 CYBB CYFIP2 CYLD DDX5 DNMT3A DOCK2 DOK1 DUSP1 DUSP6 EBI3 EGFR EGR1 ENTPD1 EOMES EP300 EPCAM EPSTI1 ERBB2 ERBB3 ESR1 ETS1 F13A1 FADD FAS FASLG FAT1 FBXW11 FCER1A FCER1G FCER2 FCGR1A FGFR1 FGFR3 FLT3 FLT3LG FN1 FOS FPR2 FYN GATA3 GBP5 GFAP GH1 GPI GSK3A GSK3B GZMA GZMH GZMK HAMP HAVCR2 HBEGF HCK HCST HIF1A HLA-DRB1 HMGB1 HMGCR HRAS HSD11B1 ICAM1 ICAM2 ICAM3 ICAM4 ICOS ICOSLG IDH1 IDH2 IDO1 IDO2 IFI35 IFIH1 IFIT2 IFNAR1 IFNAR2 IFNG IFNGR1 IGF1R IGF2R IKBKB IKBKE IKBKG IL10 IL10RA IL11RA IL12A IL12RB1 IL13RA1 IL15 IL15RA IL16 IL17A IL17RA IL17RB IL18 IL18R1 IL18RAP IL1A IL1R1 IL1R2 IL1RAP IL1RN IL21 IL21R IL23R IL27 IL2RA IL2RB IL2RG IL31RA IL32 IL33R IL34 IL36R IL4R IL6 IL6R IL6ST IL7 IL7R ILF3 INPPL1 IRAK1 IRAK2 IRAK4 IRF1 IRF2 IRF3 IRF4 IRF5 IRF8 ISG15 ISG20 ITGA1 ITGA4 ITGA5 ITGA6 ITGAE ITGAL ITGAM ITGAV ITGAX ITGB1 ITGB2 ITGB3 ITK JAK1 JAK2 JAK3 JAM3 JAML KDM5C KDR KIT KLRB1 KLRD1 KLRF1 KLRG1 KLRK1 KMT2A KMT2D KRT14 KRT18 KRT7 LAG3 LAIR1 LAMP1 LAMP2 LAP3 LCK LCP1 LFNG LGALS1 LGALS3 LIF LRP1 LTA LTB LTBR LTF LY86 LY9 LY96 LYN MAF MAP2 MAP2K1 MAP2K2 MAP2K4 MAP3K1 MAP3K5 MAP3K7 MAP4K2 MAPK1 MAPK11 MAPK14 MAPK3 MAPK8 MAPKAPK2 MARCO MASP1 MAVS MCAM MDM4 MEF2C MEFV MERTK MET MGMT MKI67 MME MMP1 MMP9 MRC1 MS4A1 MS4A2 MSR1 MTOR MX1 MYC MYD88 NCF4 NCR1 NCR3 NDRG1 NF1 NFATC1 NFATC2 NFATC3 NFATC4 NFKB1 NFKB2 NFKBIA NINJ2 NKG7 NLRC5 NLRP3 NOD1 NOS2 NOTCH1 NPNT NR1H3 NRAS NRP1 NT5E NUP62 OAS2 OAS3 OSM PALB2 PARP1 PAX5 PCNA PDCD1 PDCD1LG2 PDGFC PDGFRA PDGFRB PDPN PECAM1 PIK3C2B PIK3C2G PIK3CA PIK3CD PIK3CG PIK3R1 PIN1 PIP PLAU PLAUR PLCG1 PNMA1 POLR1G POU2AF1 POU2F2 PPARG PRDM1 PRF1 PRKCD PRKCE PSMB10 PSMB8 PSMB9 PTEN PTGER4 PTGS2 PTHLH PTK2 PTPRC PVR PYCARD RAD51 RAF1 RB1 REL RELA RELB RIGI RIPK2 RORA RPS6 RUNX1 S100A10 S100A12 S100A4 S100A8 S100A9 SDC4 SELE SELL SELPLG SERPINB2 SERPING1 SETD2 SH2D1A SHMT2 SIGIRR SIGLEC1 SLAMF1 SLAMF6 SLAMF7 SLC11A1 SLC16A1 SLC16A3 SMAD2 SMAD3 SMARCA4 SOCS1 SPIB SPP1 SPRY2 SRC ST6GAL1 STAT1 STAT2 STAT3 STAT4 STAT5A STAT6 STK11 SYK TAL1 TANK TAP1 TAPBP TBK1 TBX21 TCF7 TFE3 TFEB TGFB1 TGFB2 THBD THBS1 THY1 TICAM1 TICAM2 TIGIT TIRAP TLR1 TLR10 TLR2 TLR3 TLR4 TLR6 TLR7 TLR8 TLR9 TNF TNFAIP3 TNFRSF11A TNFRSF11B TNFRSF12A TNFRSF13B TNFRSF13C TNFRSF14 TNFRSF17 TNFRSF18 TNFRSF1A TNFRSF1B TNFRSF4 TNFRSF9 TNFSF10 TNFSF11 TNFSF12 TNFSF13 TNFSF13B TNFSF14 TNFSF18 TNFSF4 TNFSF8 TNKS TNKS2 TOLLIP TOX TP53 TP63 TRAF1 TRAF2 TRAF3 TRAF6 TRAT1 TREM1 TRIB1 TSC2 TUBB3 TXK TXNIP TYK2 TYMS TYROBP VCAM1 VEGFA VEGFC VIM VSIR XCR1 ZEB1
